Paper: PMC11704356
Gene lists read by software from the paper's tables and supplementary files (Rummagene). Names were converted to human gene symbols, whatever the organism studied; row order is not kept.

Column: 41746_2024_1405_MOESM1_ESM.pdf-2-Unnamed_0
Genes (5): RPS17 RPS18 RPS19 RPS20 RPS21

Column: 41746_2024_1405_MOESM1_ESM.pdf-12-Unnamed_0
Genes (5): RPS15 RPS16 RPS17 RPS18 RPS19
